Paper: PMC12090887
Gene lists read by software from the paper's tables and supplementary files (Rummagene). Names were converted to human gene symbols, whatever the organism studied; row order is not kept.

Column: v1.xml-Table_1-Upstreamregulator
Genes (16): HRAS, MAP2K4, MTOR, SRF, EGFR, EGF, ELK1, FOS, SRC, MAP2K1, JUN, STAT3, MAPK8, PLCG1, JAK1, STAT1
